Paper: PMC3974638
Source: Rummagene, which extracts columns of genes from supplementary tables. Genes are given as human symbols even where the study used another organism, and not in the table's order.

Column: pgen.1004256.s002.xls-Weighted-Table_S1_Association_with_breast_cancer_for_the_94_SNPs_selected_for_analysis_in_stage_I
Genes (18): APEX1 APEX2 LIG3 MBD4 MPG MUTYH NEIL1 NEIL2 NTHL1 OGG1 PARP1 PARP2 PNKP POLB SMUG1 TDG UNG XRCC1
